Paper: PMC9156847
Gene lists read by software from the paper's tables and supplementary files (Rummagene). Names were converted to human gene symbols, whatever the organism studied; row order is not kept.

Column: deac068_supplementary_table_siv.xlsx-SupplementaryTable_SIV-Unnamed_7
Caption: were also identified as predicted DNMs in WGS run 2 (Supplementary Tables SIII and **SIV**)  Click here for additional data file
Genes (1635): A2M, AADACL3, AAK1, ABCA1, ABCA13, ABCA4, ABCA5, ABCA9, ABCB5, ABCC4, ABCC8, ABCC9, ABCE1, ABCG4, ABHD2, ABHD4, ABI2, ABITRAM, ABTB3, ACOX1, ACOXL, ACSL4, ACSS3, ACTR3B, ADA, ADAM12, ADAM29, ADAM30, ADAM32, ADAM7, ADAM9, ADAMTS18, ADAMTS3, ADAMTS7, ADAMTSL1, ADAMTSL3, ADARB2, ADCK5, ADCY1, ADCY2, ADD1, ADD2, ADGRA1, ADGRG7, ADGRL3, ADGRV1, ADK, ADORA2A, ADRA1B, ADRA1D, AFTPH, AGAP1, AGBL1, AGBL4, AGO3, AGPAT3, AGPS, AGTPBP1, AHR, AIG1, AKAP10, AKAP7, AKAP8L, ALDH1A1, ALDH1A2, ALDH1A3, ALDH1L1, ALK, AMER2, AMPD3, ANAPC7, ANK1, ANK3, ANKDD1B, ANKMY1, ANKRD11, ANKRD13C, ANKRD16, ANKRD42, ANKRD52, ANKRD62, ANKS1B, ANO10, ANO4, ANXA11, AOAH, AOPEP, AP1B1, AP2B1, AP3B1, AP3M2, APAF1, APLF, APOO, APPBP2, APRT, AQR, ARAP2, ARB2A, ARHGAP15, ARHGAP18, ARHGAP22, ARHGAP5, ARHGAP6, ARHGDIB, ARHGEF10L, ARHGEF12, ARHGEF16, ARHGEF17, ARHGEF2, ARHGEF28, ARHGEF4, ARID1B, ARID2, ARID5B, ARK2N, ARL13B, ARL15, ARMC2, ARMC8, ARMC9, ASAP1, ASCC3, ASIC2, ASPHD2, ASXL3, ATAD2B, ATAD3C, ATE1, ATG13, ATG14, ATG2B, ATG4B, ATG4C, ATG5, ATIC, ATL1, ATP11A, ATP6V1E2, ATP6V1F, ATP7B, ATRNL1, ATXN1, ATXN10, ATXN3, AUTS2, B3GALT5, B3GNT6, BACH2, BAHCC1, BANK1, BARX2, BASP1, BCAS3, BCAS4, BCAT1, BCHE, BCO2, BFAR, BHLHE22, BICDL1, BLTP1, BLTP3B, BMERB1, BMP5, BMPER, BMPR2, BNC2, BNIP3L, BORCS5, BRD3, BRINP1, BRINP3, BRSK2, BSN, BTBD16, BTBD7, C10orf143, C12orf42, C12orf71, C1orf87, C2CD3, C2CD5, C2orf72, C8orf34, CA5A, CACNA1A, CACNA1B, CACNA1C, CACNA1D, CACNA2D2, CACNA2D3, CACNG3, CADM1, CALCR, CALU, CAMK2B, CAMTA1, CARD18, CARS2, CASP1, CASP8, CASR, CATSPERE, CBFA2T2, CBFA2T3, CBL, CBLIF, CC2D2A, CCDC141, CCDC170, CCDC178, CCDC191, CCDC192, CCDC3, CCDC88C, CCL24, CCL5, CCNL1, CCNY, CCSER1, CCZ1, CD164L2, CD226, CD276, CD320, CD96, CDC14B, CDC16, CDC42BPA, CDH11, CDH12, CDH13, CDH18, CDH23, CDH4, CDH8, CDK19, CDK5RAP2, CDKAL1, CDKL2, CDKL3, CDR2L, CDX1, CECR2, CELF2, CELF4, CELSR1, CENPL, CENPQ, CEP112, CEP131, CEP350, CFAP126, CFAP20DC, CFAP251, CFAP43, CFAP45, CFAP47, CFAP61, CFL2, CGNL1, CHAF1A, CHCHD3, CHIC1, CHL1, CHMP4A, CHN1, CHODL, CHRNA7, CHST8, CHSY3, CIB2, CIITA, CLDN14, CLDN18, CLEC4F, CLIC2, CLK4, CLMN, CLSTN2, CLUH, CMC2, CMIP, CNGB1, CNGB3, CNKSR3, CNNM2, CNOT6, CNTN4, CNTN5, CNTNAP2, CNTNAP5, COA1, COL15A1, COL18A1, COL22A1, COL23A1, COL25A1, COL6A3, COLEC12, COLGALT1, COMMD1, COMMD6, COP1, CORO2A, COX16, CP, CPA6, CPNE4, CPNE5, CPPED1, CPSF4, CPZ, CRCP, CREB3L1, CREB3L2, CREB5, CREBBP, CRELD2, CRISP2, CROT, CRP, CRPPA, CRTC3, CRYBG1, CRYBG3, CSMD1, CSMD3, CSTF3, CTNNA2, CTNNA3, CTNND2, CTRB2, CTSC, CTTN, CUL3, CUL5, CUX2, CXXC5, CYB5R2, CYFIP2, CYLD, CYP20A1, CYP24A1, CYP27A1, CYP2C9, CYP3A43, CYP4F22, CYP4F8, CYTH4, DAGLB, DAPK3, DAPL1, DCC, DCK, DCLK1, DCLRE1A, DCUN1D5, DDX1, DDX31, DDX60L, DEFB128, DENND3, DENND4C, DGKB, DGKH, DGKI, DHTKD1, DIABLO, DIAPH1, DIAPH2, DIO2, DIP2B, DIS3L, DIS3L2, DISC1, DIXDC1, DKK2, DKK3, DLG1, DLG2, DLG3, DLG5, DLGAP1, DLGAP2, DMD, DMRT1, DMXL1, DNAH12, DNAH14, DNAH9, DNAI7, DNAJB6, DNAJC1, DNAJC5, DNM3, DOCK10, DOCK2, DOCK3, DOCK4, DOCK7, DOP1B, DPH6, DPP10, DPY19L2, DPYD, DPYS, DPYSL2, DRC11, DSCAM, DSCAML1, DSG1, DTHD1, DTNA, DTNB, DYNC1H1, DYNC2H1, EAF2, EBAG9, EBF1, EBF3, EBPL, ECEL1, ECHDC2, EEF2, EEPD1, EFCAB10, EFCAB11, EFHC1, EFHD1, EFNA5, EGFLAM, EHBP1, EHD3, EHD4, EIF3A, EIF3J, EIF3L, EIF4E, ELMO1, EMC8, EML6, ENAH, ENGASE, ENKUR, ENOX1, ENOX2, ENPP3, ENSA, ENTHD1, EPG5, EPHA4, EPHA6, EPHB1, EPSTI1, EPYC, ERBB4, ERC2, ERGIC1, ERLEC1, ESRRG, ETHE1, EVC2, EXOC4, EXOC6, EXOC6B, EXOSC10, EXOSC7, EXPH5, EXT2, EXTL3, EYA1, EYS, F13A1, FA2H, FAHD2A, FAM133A, FAM135B, FAM168A, FAM171A1, FAM174B, FAM180A, FAM184B, FAM194C, FAM227B, FAM53B, FAM81B, FANCD2, FARS2, FARSB, FAT1, FAT3, FBXL17, FBXL2, FBXO11, FBXO25, FBXO32, FBXO38, FBXW2, FBXW8, FDPS, FER1L6, FEZ2, FGF13, FGF14, FGGY, FHIT, FHOD3, FKBP9, FLI1, FLOT2, FMN1, FMN2, FMNL1, FMNL2, FMNL3, FNBP1, FNBP1L, FNDC1, FNDC3B, FNIP2, FNTB, FOCAD, FOXN3, FOXP1, FOXP2, FREM1, FRMD4A, FRMD5, FRMPD4, FSD1L, FSTL5, FTO, FUS, FYN, GABPB2, GABRB2, GADL1, GALM, GALNT10, GALNT15, GALNT17, GALNTL6, GAREM1, GAS6, GAS7, GBX2, GCK, GCKR, GCNT2, GDA, GDPD1, GGA2, GGACT, GIMAP6, GIMAP7, GIP, GLCCI1, GLG1, GLI3, GLIPR1L2, GLIS3, GLT1D1, GMDS, GNAO1, GNAS, GNG12, GNG2, GNG4, GOLGA3, GOLGA6L6, GOLM2, GOLT1A, GPAT4, GPC5, GPC6, GPCPD1, GPI, GPLD1, GPR107, GPR148, GPR158, GPR26, GPR39, GRAMD2B, GRB10, GRHL3, GRIA1, GRID1, GRID2, GRIK1, GRIK2, GRIK4, GRIN2B, GRIP1, GRM1, GRM3, GRM4, GRXCR1, GSTCD, GTF2E2, GTF3C3, GXYLT1, H2AC14, H2AC25, H3C7, HABP2, HACD4, HAP1, HAT1, HAUS5, HDAC4, HDAC9, HEATR5A, HEATR5B, HECTD1, HECTD2, HECW1, HECW2, HELT, HEMK2, HHIP, HIBCH, HIKESHI, HIVEP2, HMGCLL1, HMGCR, HNF1B, HNRNPC, HOGA1, HORMAD2, HOXB9, HPS4, HRC, HS6ST3, HSF2BP, HSPA4L, HTR4, HTRA1, ICA1, ICA1L, IFI27L1, IFIT2, IFNA16, IFT122, IFT74, IFT80, IFT81, IGHMBP2, IHO1, IL12RB2, IL1RAPL1, IL1RAPL2, IL21R, IL23R, IL34, IMMP2L, IMPG1, INPP4A, INPP5F, INSYN2B, INTS14, INTS6, INVS, IPMK, IQCH, IQCK, IQSEC1, IQUB, IRAK2, IRF8, IRX1, ITCH, ITGA2B, ITGA9, ITGB5, ITGB6, ITIH5, ITPR3, JAK1, JAK2, JAK3, JAML, JMJD1C, JPH2, JPT2, KANSL1L, KANSL3, KAT6B, KAZN, KCNAB1, KCNC2, KCND2, KCNH7, KCNIP4, KCNJ6, KCNK10, KCNK3, KCNK9, KCNMA1, KCNMB2, KCNN3, KCNS3, KCNT2, KCNU1, KCP, KCTD1, KCTD16, KCTD20, KCTD6, KCTD8, KDM4A, KDM4C, KDM6A, KHDC1, KHDC3L, KIAA0825, KIAA1217, KIAA1549L, KIF13B, KIF17, KIF18B, KIF21A, KIF25, KIF26A, KIF4B, KIF6, KIRREL3, KLF12, KLF13, KLF7, KLF8, KLHL7, KLRG1, KPNA7, KRT33B, KRT71, KRTAP16-1, KSR1, L2HGDH, LAMA2, LARGE1, LARP1, LBH, LCMT1, LCMT2, LCN9, LDLRAD3, LEKR1, LHCGR, LHFPL3, LHFPL7, LIFR, LILRB4, LIMCH1, LIMK2, LIN54, LINGO2, LIPE, LLGL2, LMAN1, LMBRD1, LMNTD1, LMTK3, LONRF1, LPAR3, LPIN2, LPIN3, LRBA, LRCH1, LRCH2, LRFN5, LRIG1, LRP1B, LRRC4C, LRRC8C, LSAMP, LTN1, LUZP2, LYPD5, LYPD6, LYRM4, MACROD2, MAGI1, MALRD1, MAML2, MAP2, MAP2K5, MAP3K5, MAP3K7, MAP6, MAP7D2, MAPK10, MAPT, MARCHF1, MARCHF2, MARCHF8, MAST4, MB21D2, MBD5, MBNL1, MCC, MCF2L2, MCPH1, MCTP1, MDGA2, MDN1, MED15, MED27, MEGF10, MEIS2, MET, METTL15, METTL17, METTL2B, METTL4, MFHAS1, MFSD2B, MFSD6, MGA, MGAT2, MGAT4C, MGRN1, MIB1, MICAL3, MIMS1, MITF, MKRN3, MLANA, MLIP, MMAA, MMAB, MMP28, MMS19, MNS1, MOK, MORC1, MORF4L1, MOSPD2, MRPL45, MRPL9, MRPS22, MS4A6E, MSH3, MT4, MTHFD2L, MTMR7, MTOR, MTPN, MTREX, MUC16, MUC4, MUL1, MYBPC1, MYBPC3, MYH13, MYH9, MYL9, MYO16, MYO18B, MYO1D, MYO1H, MYO5A, MYO5B, MYO6, MYO9A, MYO9B, MYOCD, MYOM3, MYT1L, NAA20, NAALADL1, NAGA, NALF1, NAP1L4, NAPB, NAV2, NAV3, NBAS, NBEA, NBEAL1, NCALD, NCAM2, NCKAP1, NCKAP5, NCOA2, NCOA3, NCOA6, NCOA7, NDP, NDRG4, NECTIN1, NEDD1, NEK10, NEK11, NEK6, NELL1, NEMF, NEO1, NES, NETO1, NEURL1, NF1, NF2, NFIB, NFIX, NFX1, NHSL1, NIBAN2, NIPAL2, NKAIN2, NKAIN3, NKX1-1, NLGN1, NLGN4X, NLRC3, NMNAT3, NMRAL1, NMT2, NOL4, NOMO2, NOS1, NOS1AP, NOS2, NOTCH1, NPAS2, NPFFR2, NPHP4, NR2F6, NR4A1, NR6A1, NRAP, NRG1, NRIP1, NRXN1, NRXN3, NSG2, NT5C2, NTHL1, NTMT2, NUDT21, NUDT22, NUDT4, NUP37, NUP93, NUP98, NVL, NXN, NXPH1, ODF2, OGDH, OLA1, OLFM3, OPCML, OPHN1, OR11G2, OR4L1, OR52M1, OR56A4, OR5T1, OR6C75, OSBPL3, OSGEP, OSM, OSMR, OTOGL, OTUD7A, OXCT1, PACRG, PACSIN2, PACSIN3, PAGE3, PAH, PAK3, PAK5, PALLD, PAMR1, PAPOLG, PAPPA, PAQR5, PARD3, PARD3B, PARP14, PARVB, PASD1, PATE2, PATJ, PATL2, PAX5, PAX6, PAX8, PBX1, PCBP3, PCDH15, PCDH9, PCDHA13, PCM1, PCNX1, PCNX2, PCP4, PCSK5, PCSK9, PDCD6IP, PDE11A, PDE1C, PDE3A, PDE4D, PDE6C, PDE8A, PDLIM2, PDXDC1, PEAK1, PEBP4, PEMT, PEX5L, PEX6, PF4, PGAP4, PGBD5, PGCKA1, PGPEP1L, PHACTR3, PHF14, PHF21A, PHLDA1, PHLDB2, PI4K2B, PI4KA, PIAS1, PIGG, PIGN, PIGZ, PIK3R6, PIP4K2A, PITPNM2, PITX2, PIWIL4, PJA2, PKD1L3, PKHD1, PKLR, PKN2, PKNOX1, PKP1, PLA2G10, PLCB1, PLCB4, PLCE1, PLCL2, PLCXD2, PLCZ1, PLD5, PLEKHA6, PLEKHH2, PLEKHM2, PLET1, PLOD2, PMEPA1, PNPLA1, PODXL2, POLA1, POLD1, POLN, POLR3B, POMGNT2, POU2F1, POU5F1B, PPFIA2, PPFIBP1, PPFIBP2, PPHLN1, PPIA, PPM1A, PPM1E, PPP1CB, PPP1R13B, PPP2R5E, PPP3CC, PPP4R1, PPP6R2, PPRC1, PRDM10, PRDM5, PREX1, PREX2, PRKAA1, PRKCD, PRKD3, PRKN, PRKX, PRLR, PROKR1, PRPF3, PRR16, PRR5, PRR5L, PRSS51, PSD3, PSMA1, PSMD13, PSMF1, PSORS1C1, PSPC1, PTBP3, PTCHD4, PTER, PTK2, PTPN1, PTPN13, PTPN22, PTPRC, PTPRD, PTPRE, PTPRM, PTPRN2, PTPRO, PTPRQ, PTPRR, PTPRS, PTPRT, PTX3, PUM1, PUS10, PXYLP1, QTMAN, R3HDM1, RAB10, RAB11A, RAB27B, RAB31, RAB3C, RAB3GAP1, RABEP1, RABEPK, RABGAP1, RABGAP1L, RACGAP1, RAD51AP1, RAD51B, RAF1, RALGAPA1, RALGAPA2, RALGAPB, RALGPS1, RALYL, RANBP2, RANBP9, RANGAP1, RAP1A, RAP1GDS1, RAPGEF1, RAPGEF2, RAPGEF5, RAPH1, RASA3, RASGRP1, RBBP5, RBFOX1, RBKS, RBM6, RBMS3, REEP3, REXO4, RFTN1, RFX2, RFX3, RFX7, RFX8, RGMA, RGS17, RGS6, RGS7, RGS8, RHBDD1, RHCE, RHOBTB1, RIC8B, RIMKLB, RIMS2, RIMS3, RIMS4, RIPOR2, RMND1, RMND5A, RNF10, RNF111, RNF126, RNF130, RNF144B, RNF150, RNF169, RNF220, RNF24, RNH1, RNPEPL1, ROBO1, ROBO2, ROCK2, ROR1, ROR2, RORA, ROS1, RPH3AL, RPL39L, RPL7, RPP14, RPS15, RPS19, RPS6KA2, RPTOR, RREB1, RRP12, RRP15, RSF1, RSPO2, RSPO3, RSRC1, RSU1, RTL1, RTN1, RTTN, RUVBL1, RYBP, RYK, RYR2, SAE1, SAG, SAGE1, SAMD4A, SARNP, SART3, SATB2, SAXO1, SBF2, SCAF8, SCAI, SCD5, SCLT1, SCMH1, SCN11A, SCN1A, SCN1B, SCN9A, SCNN1G, SCUBE1, SDAD1, SDK1, SEC24B, SEMA3E, SEMA5B, SEMA6D, SEPTIN4, SERGEF, SERINC5, SERP1, SERPINB9, SFXN1, SFXN5, SGCD, SGCZ, SH3D19, SH3RF1, SH3RF2, SHANK2, SHKBP1, SHLD1, SIGLEC6, SIN3A, SIN3B, SIRPG, SKAP1, SLAIN1, SLAIN2, SLC10A6, SLC12A2, SLC14A2, SLC15A2, SLC16A12, SLC17A1, SLC1A2, SLC22A1, SLC22A31, SLC22A4, SLC22A7, SLC23A2, SLC24A2, SLC24A3, SLC25A21, SLC25A24, SLC25A43, SLC26A7, SLC26A8, SLC27A3, SLC2A13, SLC2A9, SLC30A6, SLC30A8, SLC35F1, SLC35F3, SLC38A1, SLC38A6, SLC38A9, SLC39A11, SLC39A12, SLC4A4, SLC67A1, SLC8A1, SLC9A9, SLCO1B3, SLCO3A1, SLIT3, SMAGP, SMARCC1, SMCHD1, SMG6, SMYD3, SNTB2, SNTG1, SNX29, SNX31, SOHLH2, SORBS1, SORCS1, SOWAHC, SP100, SP3, SPAAR, SPACA3, SPACDR, SPAG16, SPAG9, SPANXN2, SPAST, SPATA12, SPATA17, SPATA21, SPATS2L, SPECC1, SPEF2, SPG11, SPIDR, SPINK2, SPOCK1, SPOCK3, SQLE, SREK1, SRGAP1, SRGAP3, SRP54, SRP68, SRPK2, SRRM3, SRSF7, SSBP2, SSH2, SSX7, ST14, ST18, ST3GAL3, ST6GALNAC3, ST8SIA1, STAG1, STARD13, STEAP1, STEAP2, STIM1, STIM2, STK10, STK39, STON2, STPG2, STRA8, STX4, STXBP4, STXBP5L, STXBP6, SUCLG2, SUGP1, SUPT3H, SV2C, SVIL, SVIP, SVOP, SVOPL, SWT1, SYN3, SYNE1, SYNE2, SYNJ1, SYNPR, SYT1, SYT7, SYTL1, TAB3, TACC2, TAF1, TAF3, TAFA2, TAFA4, TAFA5, TAGLN3, TANGO6, TAOK1, TARS3, TBC1D15, TBC1D2B, TBC1D31, TBC1D4, TBCD, TBCE, TBCK, TBL1XR1, TBX18, TBX21, TCF12, TDRD1, TECPR1, TECR, TENM2, TENM3, TENM4, TEX2, TFAP2A, TFAP2E, TFPI, TGFBRAP1, TGM4, TGM7, THEMIS, THOC3, THOC6, THRB, THSD4, TIA1, TIE1, TIMELESS, TIMP3, TKT, TKTL2, TLE6, TLL2, TLN2, TM4SF19, TMA16, TMCC1, TMEM106B, TMEM108, TMEM123, TMEM131, TMEM131L, TMEM132C, TMEM150C, TMEM151A, TMEM154, TMEM163, TMEM165, TMEM179, TMEM182, TMEM196, TMEM39B, TMEM65, TMEM67, TNFSF13B, TNK2, TNRC6A, TNRC6B, TNS1, TOGARAM1, TP53BP2, TPCN2, TPO, TPP1, TPRG1, TPTE2, TRAPPC9, TRERF1, TRHDE, TRIM14, TRIM64C, TRIO, TRMT11, TRPC4, TRPM6, TSC22D1, TSGA10, TSNARE1, TSR1, TTC28, TTC33, TTC39C, TTLL7, TUBG1, TUT4, TVP23C, TVP23C-CDRT4, TXNRD3, UBAP1, UBAP1L, UBAP2, UBE2O, UBE2Q2, UBE2V2, UBE3D, UBR1, UBR2, UBR5, UBTD1, UBTD2, UBXN4, UBXN8, UEVLD, UHRF2, ULK2, UNC13B, UNC13C, UNC5C, UNC80, UNG, UPP2, URAD, USH2A, USO1, USP53, UTP3, UVRAG, VAMP4, VAT1L, VAV3, VCL, VCPIP1, VDR, VEPH1, VGLL4, VNN1, VPS13D, VPS37C, VPS45, VPS53, VPS8, VRK1, VTI1A, VWA2, VWC2, WARS2, WBP1L, WDCP, WDFY2, WDFY3, WDR12, WDR38, WDR7, WDR72, WIPF1, WIPF2, WNK1, WNK3, WNT9A, WSB2, WSCD2, WWC2, WWTR1, XDH, XIRP2, XKR4, XKR5, XKR6, XYLB, XYLT1, XYLT2, YIPF6, YKT6, ZBED4, ZBTB9, ZC2HC1A, ZC3H12C, ZC3H13, ZC3H18, ZC3H7B, ZCCHC14, ZCCHC24, ZDHHC12, ZDHHC14, ZDHHC15, ZDHHC17, ZDHHC21, ZEB1, ZFAT, ZFHX4, ZFP30, ZFP64, ZFPM2, ZFR, ZFR2, ZMIZ1, ZMIZ2, ZMYM5, ZMYND11, ZNF124, ZNF143, ZNF148, ZNF200, ZNF208, ZNF215, ZNF248, ZNF263, ZNF264, ZNF273, ZNF280D, ZNF292, ZNF3, ZNF320, ZNF324, ZNF341, ZNF365, ZNF385D, ZNF521, ZNF532, ZNF541, ZNF564, ZNF569, ZNF618, ZNF649, ZNF66, ZNF665, ZNF669, ZNF678, ZNF808, ZNF814, ZNF831, ZNF85, ZPLD1, ZRANB3, ZSWIM5, ZSWIM6

Column: deac068_supplementary_table_sv.xlsx-SupplementaryTable_SV-Unnamed_8
Caption: from all groups, validating 80 as DNM and 1 as inherited (99% validation rate) (**Supplementary Table SV**)  Click here for additional data file
Genes (39): ADAM9, BCO2, BFAR, CCDC88C, CDC42BPA, COL22A1, CRYBG1, CSMD1, DNM3, DOCK10, DPY19L2, EBPL, FAM184B, HIBCH, JMJD1C, LIMD1, LMBRD1, LRRC4C, MACROD2, MAGI1, MCC, MDGA2, MET, MFSD2B, PCSK9, PLA2G10, PSD3, RSPO2, SGCD, SLC8A1, SPAG9, SPATA12, SQLE, TMEM179, TNRC6A, ULK2, WDCP, WDFY2, ZFR

Column: deac068_supplementary_table_sviii.xlsx-SupplementaryTable_SVIII-Unnamed_4
Caption: 62 DNM clusters with on average 2.2 DNMs per cluster (Supplementary Tables SVII and **SVIII**)  Click here for additional data file
Genes (29): ANAPC7, AQR, ARMC8, CDH13, CGNL1, CHL1, CHSY3, CSMD1, FAM81B, FNIP2, GPI, KCNS3, KDM4C, LRRC4C, LSAMP, MAGI1, MFSD2B, MOSPD2, OR4L1, OR52M1, PAX6, RAPGEF5, SLC8A1, TFAP2E, UBE2O, WDCP, WDFY2, XYLT1, ZFR
